Paper: PMC7588373
Gene lists read by software from the paper's tables and supplementary files (Rummagene). Names were converted to human gene symbols, whatever the organism studied; row order is not kept.

Column: 11033_2020_Article_5855.nxml--Gene
Caption: In order to define the expression level of VEGF, BCL2, BAX, IL**1**  List of primer couples generated for real-time RT-PCRVEGFRBCL2BAXIL1-βBDNFGFAPKI67
Genes (5): BAX BCL2 BDNF GFAP VEGFA
